Paper: PMC13549907
Source: Rummagene, which extracts columns of genes from supplementary tables. Genes are given as human symbols even where the study used another organism, and not in the table's order.

Column: Table_1.DOCX-0-Gene
Genes (20): JAK3, DGKB, SORBS1, RASAL2, VAV2, PRKCG, AKT3, MAPK8IP3, LYN, ATP2B2, SH3PXD2A, F13A1, CDK6, YES1, CACNA1C, PIK3CB, PTPRJ, SMAD3, VASH2, GNA12
